Gene lists read by software from the paper's tables and supplementary files (Rummagene). Names were converted to human gene symbols, whatever the organism studied; row order is not kept.

Genes (13): RBP4, HSBP1, TFPI2, RLN2, GM2A, NPPC, APOE, TMSB10, PFN1, WFDC2, S100P, LY6E, LCN2
Column: jvms-86-077.nxml-Table_1-Gene_name

Paper: PMC10849861
